Paper: PMC8280155
Gene lists read by software from the paper's tables and supplementary files (Rummagene). Names were converted to human gene symbols, whatever the organism studied; row order is not kept.

Column: 41419_2021_Article_3978.nxml--Gene_symbol
Caption: applied this new network-based screening concept to identify potential small molecule inhibitors of the FOXM**1**  Changes in expression of FOXM1-associated genes across a set of human cancer cell lines (LINCS data) caused by NPM1, AURKB, and MYC knockdown or treatment with candidate FOXM1-inhibiting agentsAURKB knockdownBIRC5CCNB1CCNB2CDK1CDC20CDC25APLK1UBE2C
Genes (9): AURKB BIRC5 CCNB1 CCNB2 CDC20 CDC25A CDK1 PLK1 UBE2C
